Gene lists read by software from the paper's tables and supplementary files (Rummagene). Names were converted to human gene symbols, whatever the organism studied; row order is not kept.

Genes (7): GAPDH, IL6, S1PR1, S1PR2, S1PR3, S1PR4, S1PR5
Column: main.nxml-Table_1-Target_gene

Genes (6): IL6, S1PR1, S1PR2, S1PR3, S1PR4, S1PR5
Column: main.nxml-Table_2-Target_gene

Genes (11): AKT1, CDK4, CDK6, GAPDH, IL6, ROCK1, ROCK2, S1PR1, S1PR2, S1PR3, STAT3
Column: main.nxml-Table_3-Antigens

Paper: PMC11607605
